Paper: PMC8582325
Gene lists read by software from the paper's tables and supplementary files (Rummagene). Names were converted to human gene symbols, whatever the organism studied; row order is not kept.

Column: Table_1.XLSX-Table_S1-Unnamed_17
Caption: proteins in total, some of which were EVs-associated markers and milk proteins (Table 2; **Supplementary Table 1**)  Click here for additional data file
Genes (513): EEF1A1 ALB ALPL IFI30 SBSPON UBC IDH1 CHP1 LASP1 FLOT2 RAB11B TUBB SIRPA SERPINB6 TGFB2 LSM4 GPD1 RAB13 LIN7C SERPINB10 SERPINB1 TPRG1L GMPPB LALBA GPAM RPS21 UBE2V2 PIGR TOLLIP PPA1 FGA CSN3 ANXA2 HP PCBD1 SELENBP1 MUC15 FN1 HSP90AB1 PAH APOA1 PAEP VAMP8 SAR1A UFM1 FURIN GNG12 SERPINA7 SORD UBE2N ITIH4 RAB8A CFB PTGR2 HSPA13 RAC1 ARPC4 ATOX1 ARF3 TGFB1 BTD AKR1A1 NUCB1 VDAC1 EFHD2 NEFL PITPNA MYL12A ATP6AP2 CTSB RAD23B AHCY DYNLRB2 KRT5 NME1 HSPA5 KRT17 GALM NPC2 H2AC20 S100A12 YKT6 DCN FBXL20 DAG1 ALOX15 SDF4 FABP3 GC SDC2 P4HB MAP4 TERT ZNF746 CUTA CST3 PHPT1 RAP2C AP2B1 VPS36 CSNK1A1 LRRC8C TIMP2 PGLYRP1 TPP1 CPNE6 FKBP1A DNAJC3 VPS35 RAB1B QDPR ST14 ATP6AP1 VAMP2 CYB5R3 CD320 INHBB NDRG1 DNASE1L1 PROC CHMP4A F10 SMARCB1 CNP LDHB APOC3 DHRS11 CTSS RNASE4 GFRA2 RAP1B STIP1 C4BPA DNAJA2 CDC42SE1 PLD3 A1BG APOE HPSE ADH5 MARCKS EHD1 VTA1 NARS1 AP2M1 KRT10 BGN GK PPP1CC CHID1 GSTP1 APOH VPS28 FBXO8 AHSG LAP3 TAGLN2 MYO1C MYL6 HSPA8 SERPINF2 F2 APOD TTR MBL2 ATP5F1B GPI PRKCSH MFGE8 PRDX2 CDC42 PLG SND1 ACO1 SERPINA5 DNAJB11 OS9 EZR S100A9 CD46 SLC44A2 HPX GDI2 EIF5A PGM1 CFH CIDEC IGFBP2 THBS1 SH3YL1 AP2A2 CSTB CIB1 ANXA7 FYN APMAP HRG RBP4 APOC2 CPQ MBP TIMP3 RAB27B GNB1 HTRA1 FAF2 HSPA1A SAA2 AAMDC SNX3 RAP1A KRT7 ECHDC1 ALDH1A1 MIF GNPTG BLVRB CTBP2 UFC1 CAB39 RHOC CLIC4 ITM2B FST A2M EEF2 DBI CTSZ FGB SERPINA3 AMBP BAIAP2 SMIM5 SCCPDH ALDH9A1 C3 PRDX4 RAB7A GIPC2 ATP5F1A C6 LYPLA1 SIL1 SAR1B TARS3 RENBP AKR1C4 CAPZA2 LZTFL1 ARHGDIA TXN PLP2 PLBD2 DNAJA1 ANXA3 TXNDC12 YWHAZ ANXA11 LIPC NSDHL GNAS YWHAE BTN1A1 CLEC3B LPO SERPINC1 TARS1 ESD POP5 LSS PGK1 SLC25A4 KNG1 PITPNB KRI1 MSN SLC1A1 UBE2K CFD XDH LGALS3BP PRKG1 ATIC HINT1 RETN ANG CYSTM1 ARF4 CAMP RAB3C TCN2 ACTA1 TNFRSF11B VNN1 SERPINF1 DDT CNDP2 YWHAQ PRXL2B RAB18 UGP2 CAPN1 SHISA5 SOD1 PRDX5 CSN2 PGAM1 C1S APOA2 ITPRIP WARS1 MUC1 TKT EFNA1 CRYAB GNG5 C9 PLS3 ITGAV CSNK1G1 CD63 C2 C4A UBL3 GNAO1 MAN2B1 YWHAB MAL2 VPS25 ACTN1 ITGB1 MDH2 LTF ITGB2 PLP1 PLIN2 NAGA NEDD8 H2BC3 GLRX FGG RAB3A ANXA5 AOX1 CD9 HSPB1 CSE1L IGF2R CALB1 PRSS23 FBP1 GNA11 GNG7 UBXN4 SLC4A1 TM4SF18 GPC1 CFTR H1-2 SFN GNB2 PROS1 RAN GOLM2 PAFAH1B2 RHOA BMP3 BCL2L15 RAB6B NAPA SLC6A8 YWHAH FETUB LPL ARL15 CD81 GLTP PEBP1 SYN1 CKAP2 CRISPLD2 PDXK S100A8 CRYZ KRT79 PRNP PCBP1 SPCS3 MIA3 CD14 FAM3C F9 B4GALT1 MSTN SUMO2 RAB5A CDH1 RPLP2 MDH1 ACTB CCT8 GSN RAB25 S100B PRDX1 CSN1S1 CALR CD151 CMTM8 TLR4 PNPLA2 CD47 SERPING1 NAPG PAFAH1B1 EPCAM HSPA2 CFL1 TBC1D24 IMP3 ABCG2 SERPINA1 UBE2L3 SLC16A1 ENPP3 SPP1 SLC34A2 PTGDS ANXA4 AGPAT1 PRDX6 NME2 GCHFR PPIB ASNS RPAP1 PMM2 CHI3L1 LGALS1 SBNO2 RAB5C APOC4 FLOT1 PAFAH1B3 SERINC2 GOT1 ATP5MC2 LBP PFN1 RHOT2 YWHAG PSME1 RAB21 HSP90AA1 TPI1 PARK7 IST1 CAPZB PSAP CLTC DYNLL2 SH3BGRL2 C7 UBE2D3 ABHD14B PSEN1 PCMT1 GDI1 TF GOLGA7 NHERF1 PNP STXBP1 CMPK1 COTL1 APOA4 CHMP1B STK25 RNASE1 NELL2 ORM1 CLU AZGP1 MARCKSL1 KRT14 PBXIP1 RHOF TMEM59 PPP2R1A VPS4B GNAI1 ICAM3 CD44 TLR2 LGMN CTSD CD36 MSRA SNAP29 OSTF1 GSTM1 CHMP3 GFPT2 NT5E ANXA1 ADAM10 FASN ENO1 COLEC12 UCHL3 CHMP2B GPRC5C ITIH1
